Paper: PMC9886555
Gene lists read by software from the paper's tables and supplementary files (Rummagene). Names were converted to human gene symbols, whatever the organism studied; row order is not kept.

Column: mmc2.xlsx-variant_list_learning-Unnamed_0
Caption: Supplementary appendix 2
Genes (47): CALR, DNMT3A, CSF3R, GNB1, BCORL1, GNAS, SMC1A, NRAS, TP53, SETBP1, KDM6A, GATA2, FBXW7, EZH2, CEBPA, BRAF, SRSF2, WT1, NPM1, ETV6, STAG2, PTPN11, BCOR, JAK2, PIGA, RUNX1, IDH1, RAD21, KRAS, IDH2, CBLB, NF1, MPL, SF3B1, PRPF40B, KIT, ZRSR2, ATRX, PPM1D, PHF6, NOTCH1, ASXL1, TET2, SMC3, U2AF1, FLT3, CBL

Column: mmc2.xlsx-Foglio1-ASXL1
Caption: Supplementary appendix 2
Genes (46): TP53, ATRX, PPM1D, KIT, FBXW7, GNB1, RAD21, CALR, FLT3, NF1, JAK2, WT1, BRAF, BCOR, STAG2, DNMT3A, PHF6, SMC3, RUNX1, NPM1, KRAS, IDH1, SETBP1, SF3B1, CBLB, CSF3R, CEBPA, ETV6, KDM6A, GNAS, GATA2, MPL, EZH2, PRPF40B, IDH2, NRAS, SMC1A, ZRSR2, PTPN11, BCORL1, CBL, NOTCH1, TET2, U2AF1, SRSF2, PIGA
